Gene lists read by software from the paper's tables and supplementary files (Rummagene). Names were converted to human gene symbols, whatever the organism studied; row order is not kept.

Genes (1198): A2M, ABCB4, ABCC1, ABCC4, ABHD11, ABI3BP, ABLIM1, ABT1, ACAA2, ACACA, ACAD8, ACADM, ACAT1, ACKR3, ACMSD, ACO1, ACO2, ACSL1, ACSL3, ACSM1, ACSS1, ACSS2, ACTB, ACTG1, ACTN3, ACTR3, ACVRL1, ACYP2, ADAM12, ADAMDEC1, ADAMTSL4, ADAR, ADCK5, ADGRF5, ADGRG1, ADGRL1, ADGRL4, ADH1C, ADIPOQ, ADIPOR2, ADM, ADO, ADORA1, ADRA1A, ADRA2B, ADRB2, ADRB3, AGMAT, AGRN, AIF1L, AIFM2, AK3, AK8, AKAP1, AKAP12, AKR1B1, AKR1C8, ALAD, ALCAM, ALDH16A1, ALDH1A3, ALDH2, ALDH3B2, ALDH6A1, ALDOA, ALPI, AMACR, ANG, ANGPT1, ANGPTL1, ANK2, ANKRD22, ANKRD26, ANLN, ANO10, ANO9, ANTXR1, ANTXR2, ANXA1, ANXA11, ANXA2, ANXA3, ANXA5, ANXA8L1, APBA3, APCDD1, APEX1, APLP2, APOA5, ARF6, ARHGAP24, ARHGAP27, ARHGAP29, ARID5B, ARL4C, ARL6IP5, ARRB2, ARRDC2, ARSB, ASAH1, ASAP3, ASB2, ASGR2, ASPN, ATF6B, ATOSA, ATP11A, ATP1B1, ATP2A3, ATP2C2, ATP5F1C, ATP6AP2, ATP6V1C1, ATP6V1E1, ATPAF1, AZIN1, B2M, B3GNT3, B4GALT3, BAIAP2L1, BASP1, BBS4, BBS7, BCAM, BCLAF1, BDH1, BDNF, BEX2, BEX3, BHLHE40, BIRC5, BLM, BNIP3, BOC, BPHL, BRMS1, BSG, BTNL9, BUB1, BZW2, C14orf132, C1QA, C1QB, C1QTNF1, C1QTNF3, C1QTNF5, C1R, C3orf52, C4BPA, C8B, CA12, CA8, CABP2, CALM2, CALR, CAMK1G, CAP1, CARTPT, CASK, CAT, CAV1, CAVIN3, CBLC, CBX8, CCDC3, CCL14, CCL2, CCL24, CCN4, CCNA1, CCNA2, CCNB1, CCND1, CD151, CD163, CD200, CD24, CD244, CD34, CD36, CD38, CD3E, CD3G, CD46, CD59, CD74, CD9, CD93, CDC20, CDC42EP1, CDC42EP3, CDCA2, CDCA7, CDCA7L, CDH1, CDH11, CDH13, CDH5, CDK2AP1, CDON, CEACAM1, CEACAM19, CELSR1, CENPA, CENPH, CFAP300, CFL1, CHCHD10, CHD4, CHI3L2, CHRNA7, CHTOP, CIDEA, CILK1, CKAP2, CKAP4, CKMT1B, CKS2, CLDN1, CLDN7, CLIC1, CLINT1, CLIP2, CLSTN1, CLU, CMKLR2, CNN2, CNST, CNTN1, COA8, COL11A1, COL14A1, COL18A1, COL1A2, COL21A1, COL4A1, COL4A2, COL6A3, COL9A1, COL9A2, COMP, COPS8, COQ5, COQ8A, COQ9, COTL1, COX4I1, COX5A, COX6A1, COX6A2, COXFA4L3, CPE, CPSF6, CPT1C, CR2, CRABP2, CREB3L2, CREG2, CRLF1, CROT, CRYAB, CRYZ, CSN1S1, CSN3, CST7, CTNNB1, CTNND2, CTSH, CTXN3, CUL4A, CXCL10, CXCL14, CXCL2, CXCL6, CXCL9, CXCR4, CXXC5, CYB561, CYBB, CYP11A1, CYP1B1, CYP2S1, CYRIA, CYYR1, DAB2, DACT1, DAG1, DAZAP2, DBI, DCUN1D3, DCX, DDHD2, DDIT4L, DDO, DDR1, DDX3X, DDX5, DENND2B, DENND5A, DGAT2, DGKH, DHTKD1, DKK1, DKK2, DLC1, DLD, DLG2, DLG3, DLGAP5, DMPK, DNAJC10, DNAJC12, DOCK2, DOCK8, DOCK9, DPP4, DPT, DPY19L1, DPYD, DPYSL5, DSC2, DSP, DUSP11, DUSP23, DUT, DYNLL1, DYSF, ECHDC1, ECRG4, ECSCR, ECSIT, ECT2, EDA, EDNRA, EDNRB, EFEMP1, EFHD2, EGR2, EHBP1, EHBP1L1, EHD2, EHF, EIF1, EIF2S1, EIF3A, EIF4A1, EIF4E, EIF4EBP1, EIF4G3, ELL2, ELMO3, ELN, ELOVL6, ELOVL7, EMILIN1, EMX2, EN1, ENAH, ENO1, ENPEP, ENPP1, ENPP5, ENTREP3, EPAS1, EPB41, EPB41L2, EPCAM, EPHA2, EPHA3, EPHX1, ERH, ERLEC1, ERP44, ERRFI1, ERV3-1, ESAM, ESR1, ESRP1, ESYT1, ETFA, ETFDH, ETV5, ETV6, EVC2, EZR, F13A1, F2R, F8, FABP4, FABP5, FAH, FAM107A, FAM107B, FAM110A, FAM131A, FAM13A, FAM234B, FAM78B, FARP1, FASN, FAT2, FBLN1, FBN2, FBP1, FBXO32, FBXO5, FERMT1, FES, FGF2, FGF7, FGF8, FGFRL1, FGL2, FHL1, FHL2, FKBP4, FMO1, FMO5, FMOD, FN1, FNDC1, FOS, FOSB, FOXA1, FOXL2, FOXP4, FTL, FUS, FUT2, FUT3, FXYD4, FXYD6, FZD4, FZD7, FZD8, G3BP2, GADD45G, GAL3ST1, GALNT6, GATA2, GATA3, GATAD1, GCLM, GFPT2, GGCT, GGH, GHITM, GHR, GINS1, GIPC2, GJA1, GJA4, GJA5, GLCE, GLI3, GLO1, GLYAT, GM2A, GNA14, GNAI1, GNAS, GNB4, GNG11, GNG2, GNL2, GNL3L, GNPTAB, GOLM1, GOSR1, GPALPP1, GPAM, GPAT3, GPC4, GRAMD1A, GRB7, GREB1, GRP, GSKIP, GSN, GSTA2, GSTA4, GSTK1, GSTM3, GSTP1, GTF2F2, GUCA1B, GUCY2D, H2AZ1, H2AZ2, H3-3A, H3C4, H4C9, HACD2, HADH, HADHA, HDAC1, HDAC2, HDGF, HEBP2, HES1, HEY1, HIF3A, HLA-A, HLA-DQB1, HMGA1, HMOX1, HNF4A, HNRNPA1, HNRNPA2B1, HNRNPA3, HNRNPAB, HNRNPC, HNRNPF, HNRNPH1, HNRNPK, HOMER1, HOXA6, HOXB3, HOXD9, HPD, HPGD, HPRT1, HSBP1, HSD17B10, HSP90AA1, HSPA5, HSPA8, HSPB8, IDH1, IFT74, IGF1R, IGF2BP2, IGFBP4, IGFBP5, IGFBP6, IGFL1, IKZF3, IL13, IL17RB, IL1A, IL1B, IL1RAP, IL6R, IL7, ILF3, INTS6L, IQSEC1, IRF6, IRF8, IRS2, IRX3, ISCU, ISOC1, ITGA2, ITGA3, ITGB3, ITGB6, ITGBL1, ITPR1, ITPR2, ITPR3, JAG1, JARID2, JCHAIN, JMY, JPT1, KAT2B, KAT6B, KCNH1, KCNJ8, KCNK17, KERA, KHDRBS1, KIAA0408, KIAA0930, KIAA1217, KIF11, KIF15, KIF21A, KIF22, KIF5C, KLC2, KLF11, KLF2, KLF4, KLF5, KLF9, KREMEN1, KRT1, KRT13, KRT15, KRT17, KRT18, KRT19, KRT5, KRT8, LAMA4, LAMA5, LAMB3, LAMC2, LANCL2, LAPTM5, LCE5A, LCP1, LDHA, LDHB, LEO1, LEP, LGALS3, LGALS9, LGALSL, LGMN, LHCGR, LHFPL2, LIMA1, LIPA, LIPE, LMNB2, LONRF3, LPIN1, LPL, LRRC1, LRRC17, LRRC8E, LTA, LTBP1, LTBP2, LTF, LTV1, LY75, LYVE1, LYZ, MAB21L2, MACROH2A1, MACROH2A2, MAD2L1, MAFB, MAGED2, MAGOH, MAMDC2, MAN1C1, MANSC1, MAOA, MAP1B, MAP3K5, MAPK6, MAPK9, MARCKS, MARCKSL1, MATR3, MBD2, MBNL3, MCAM, MCCC1, MCM3, MDK, MEGF9, MEOX2, MEST, MET, METTL9, MEX3B, MEX3C, MFAP1, MGP, MGST1, MGST3, MIF4GD, MIMS2, MINDY2, MITF, MLEC, MLLT11, MLST8, MME, MMP16, MMP20, MMP28, MPC1, MPP1, MPZ, MPZL2, MRAS, MRC1, MRPL15, MRS2, MRTFB, MTA2, MTRFR, MTSS1, MTURN, MXRA5, MXRA7, MYB, MYC, MYDGF, MYH10, MYO1B, MYO1F, MYO6, MYT1, NAALADL2, NARS1, NASP, NCAM1, NCAPG, NCK2, NCKAP1, NDRG3, NDUFB3, NDUFB6, NDUFB8, NDUFS2, NECTIN1, NECTIN4, NEDD8, NEFM, NEK6, NELFCD, NFE2L3, NFIA, NIBAN1, NIBAN2, NID1, NIT1, NME2, NMT1, NNAT, NONO, NOP58, NOTCH3, NPM1, NPNT, NPR1, NQO1, NR1D1, NR2F2, NREP, NRG1, NTF4, NTHL1, NTRK2, NUDT16L1, NUP37, NUSAP1, OCEL1, OCIAD2, ODF1, OGN, OLFML2A, OLFML3, OPCML, ORMDL3, OSBPL2, OSTC, OTC, OVOL2, OXCT1, P2RX1, P3H4, P4HA3, PABIR2, PABPC1, PABPC4, PAFAH1B1, PAM, PAPSS2, PARP1, PATJ, PCCA, PCK1, PCLAF, PCNA, PCOLCE, PCYOX1L, PDE1A, PDGFA, PDGFRL, PDIA3, PDIA5, PDIA6, PDK4, PDLIM3, PDZK1, PECAM1, PEG3, PELI1, PEMT, PFKFB3, PFN1, PFN2, PGA3, PGM1, PGRMC1, PGRMC2, PHB2, PHF20, PHF6, PHLDA1, PHYH, PHYHD1, PICALM, PIDD1, PIGR, PIGT, PIGU, PIP4K2C, PKIB, PKP2, PLA2G12B, PLAAT3, PLEKHA4, PLEKHA5, PLEKHH1, PLG, PLIN2, PLK2, PLN, PLOD3, PLPP3, PNPLA2, POLR1D, POLR2G, POLR2H, POLR2L, PON2, POR, POSTN, PPARG, PPFIA3, PPIL1, PPM1M, PPP1R1B, PPP1R3C, PPP2CA, PPP2R5A, PRC1, PRDM4, PRDX1, PRDX2, PRKACB, PRKAR2B, PRKCA, PRKX, PRLR, PRM1, PRPF40A, PRPH, PRR15L, PRR30, PRSS8, PRXL2A, PSAT1, PSMA4, PSME1, PTGIS, PTGS2, PTHLH, PTMA, PTPRC, PTPRM, PTX3, PYGL, RAB25, RAB27B, RAB30, RAB34, RAC2, RACGAP1, RAD51, RAI14, RALBP1, RALGPS2, RANBP1, RANBP10, RANBP9, RARRES2, RASA3, RASD1, RBAK, RBBP4, RBBP7, RBFOX1, RBM3, RBM38, RBMXL1, RBP1, RBP4, RCN2, RCOR1, RDH11, REPS2, RET, REXO2, RGCC, RGS2, RGS5, RGS9, RHBG, RHOBTB3, RHOC, RNASE4, RNASEH2A, RNF130, RNPEP, RNPS1, RPL3, RPL41, RPS6KA1, RRAS, RSAD2, RSPO1, RSPO3, RTCA, RTN1, RWDD4, RXRB, RXRG, RYR1, S100A10, S100A12, S100A2, S100A4, S100A7, S100A9, S100G, SALL2, SARAF, SATB1, SBDS, SCARA5, SCD, SCYL2, SDC1, SDC2, SDHB, SDHD, SEC16B, SELENOH, SEMA3C, SEMA4B, SEMA4D, SERP1, SERPINA1, SERPINA5, SERPINB5, SERPINE2, SERPING1, SERPINI1, SF3B3, SFRP1, SFRP2, SGK2, SGO1, SH3BP4, SHANK1, SHC1, SHOX2, SHROOM3, SHTN1, SIK2, SINHCAF, SIRPA, SKAP2, SLC12A2, SLC13A4, SLC16A1, SLC16A2, SLC1A1, SLC1A3, SLC22A23, SLC22A5, SLC25A16, SLC25A19, SLC25A20, SLC25A33, SLC25A4, SLC26A6, SLC27A2, SLC2A1, SLC31A1, SLC33A1, SLC35C1, SLC35F2, SLC38A2, SLC39A6, SLC39A7, SLC3A2, SLC40A1, SLC44A1, SLC4A4, SLC52A1, SLC5A3, SLC6A2, SLC7A5, SLC7A8, SLF1, SLPI, SMARCC1, SMC4, SMG7, SMOC1, SMOC2, SMOX, SNCAIP, SNRK, SNRPD3, SNRPG, SOCS2, SORT1, SOSTDC1, SOWAHA, SOX11, SOX5, SOX6, SOX9, SPARC, SPARCL1, SPATS2, SPINT1, SPINT2, SPOCK1, SPOCK2, SPP1, SPP2, SPTBN1, SPTLC2, SQLE, SRGAP1, SRPX, SRSF1, SRSF2, SRSF3, SSBP3, ST14, ST8SIA3, STARD13, STK17B, STMN1, STOM, STRA6, STRIP1, STRN3, SUCLG1, SULF1, SULF2, SULT1A4, SWI5, SYN2, SYS1, SYT1, TACSTD2, TAGLN, TALDO1, TBC1D5, TBL1XR1, TBX18, TBX3, TCIM, TEAD1, TEAD2, TEK, TENM4, TES, TFAP2A, TFAP2B, TFAP2C, TFPI, TFPI2, TGFBI, TGIF1, TGM3, THAP8, THBS1, THBS2, THEM4, THRSP, THSD4, TIAM2, TIMP2, TIMP3, TJP2, TKT, TLE1, TLR7, TM4SF1, TMA7, TMBIM1, TMED2, TMEFF1, TMEM100, TMEM102, TMEM106C, TMEM132A, TMEM132C, TMEM135, TMEM165, TMEM97, TMPO, TNC, TNFAIP6, TNFRSF21, TNNI1, TNS1, TOP2A, TOR1AIP2, TOX3, TP53, TP53BP1, TP53BP2, TP53INP1, TPD52L1, TPM1, TPM3, TPM4, TPPP, TPX2, TRA2B, TRAF3, TRAK1, TRDMT1, TRERF1, TREX1, TRHR, TRIM13, TRIM2, TRIM25, TRIP10, TRMT6, TRPC4, TRPS1, TSC1, TSC22D1, TSPAN3, TSPAN6, TST, TTC1, TTC28, TTC39A, TTPA, TUBA1A, TUBA1B, TUFT1, TXNDC17, TXNIP, UBE2C, UBE2E3, UBE4B, UBLCP1, UBP1, UBXN6, UCHL1, ULK2, UNC13B, UPP1, UPP2, UQCR10, UQCRB, UQCRC2, USP53, VAV3, VCAN, VIT, VMA22, VNN1, VRK1, VWA5A, VWF, WDR6, WIPI1, WLS, WNT5A, WWC2, XDH, YBEY, YBX3, YES1, YPEL3, YWHAB, YWHAZ, ZBTB17, ZDHHC13, ZDHHC14, ZDHHC18, ZFP1, ZFPM2, ZFYVE21, ZKSCAN8, ZNF174, ZNF358, ZNF383, ZNF415, ZNF527, ZNF618, ZNF660, ZNF664, ZNF696, ZNF77
Column: 1471-2164-11-331-S2.XLS-1478_DEG_FDR_0_05_1_5-fold-Gene_Symbol
Caption: our microarray were differentially expressed between PAR and MFP (Table 1 and Additional file **2**)  Additional file 2Statistical analysis of genes on the microarray. The file contains statistical P-values for each gene on the microarray including Benjamini-Hochberg FDR P-values. In addition, separate sheets are included that contain the DEG and DEG sorted by fold-change both in PAR and MFP: 1,478 DEG with FDR ≤ 0.05 and fold difference (FD) >1.5; 736 DEG higher in parenchyma vs. fat pad with FDR ≤ 0.05 and FD >1.5; 742 DEG higher in fat pad vs. parenchyma with FDR ≤ 0.05 and FD >1.5; 59 DEG higher in parenchyma vs. fat pad with FDR ≤ 0.05 and FD >3; 75 DEG higher in fat pad vs. parenchyma with FDR ≤ 0.05 and FD > 3.0  Click here for file

Genes (625): A2M, ABCC4, ABT1, ACO1, ACSL3, ACTB, ACTG1, ACTN3, ACTR3, ADAM12, ADAR, ADGRG1, ADGRL1, ADO, AGRN, AK8, AKR1B1, AKR1C8, ALCAM, ALDH1A3, ALDH2, ANGPT1, ANKRD22, ANKRD26, ANLN, ANTXR1, ANXA1, ANXA2, ANXA3, ANXA8L1, APBA3, APEX1, APLP2, ARF6, ARHGAP24, ARHGAP27, ARHGAP29, ARID5B, ARL4C, ARSB, ASAH1, ASB2, ASPN, ATF6B, ATOSA, ATP11A, ATP1B1, ATP2A3, ATP6AP2, ATP6V1C1, ATP6V1E1, AZIN1, B2M, B4GALT3, BAIAP2L1, BASP1, BBS7, BCAM, BCLAF1, BDNF, BEX2, BEX3, BHLHE40, BIRC5, BLM, BOC, BUB1, BZW2, C14orf132, C3orf52, CA12, CA8, CALM2, CALR, CAP1, CBLC, CBX8, CCL2, CCN4, CCNA1, CCNA2, CCNB1, CCND1, CD24, CD3E, CD3G, CD46, CD59, CD74, CD9, CDC42EP1, CDC42EP3, CDCA2, CDCA7, CDCA7L, CDH1, CDH11, CDK2AP1, CEACAM19, CENPA, CENPH, CFL1, CHD4, CHTOP, CKAP2, CKAP4, CKS2, CLDN1, CLDN7, CLIC1, CLINT1, CLIP2, CLSTN1, CLU, CNN2, COL11A1, COL18A1, COL9A1, COMP, COTL1, COXFA4L3, CPSF6, CRABP2, CREB3L2, CREG2, CRLF1, CROT, CRYAB, CSN1S1, CSN3, CTNNB1, CTXN3, CXCL10, CXCL14, CXCL6, CXCL9, CXCR4, CXXC5, CYB561, CYBB, CYP11A1, CYP2S1, DAG1, DAZAP2, DCUN1D3, DDR1, DDX3X, DDX5, DENND2B, DKK1, DLG3, DLGAP5, DNAJC10, DNAJC12, DPY19L1, DPYSL5, DSC2, DSP, DUT, DYNLL1, ECT2, EDNRA, EDNRB, EFHD2, EHBP1L1, EHF, EIF2S1, EIF3A, EIF4A1, EIF4E, EIF4G3, ELMO3, ELOVL7, EMILIN1, ENAH, ENO1, ENPP5, EPCAM, ERP44, ERRFI1, ESR1, ESRP1, ETV5, ETV6, EZR, F2R, FAM107B, FAM110A, FAM234B, FARP1, FAT2, FBN2, FBXO32, FBXO5, FERMT1, FGF7, FHL2, FKBP4, FMO5, FN1, FOXA1, FOXP4, FTL, FUS, FUT2, FXYD6, FZD7, G3BP2, GALNT6, GATA3, GGCT, GINS1, GJA1, GJA5, GLI3, GM2A, GNA14, GNL3L, GNPTAB, GOLM1, GPALPP1, GPC4, GRB7, GREB1, GSKIP, GSTP1, GUCY2D, H2AZ1, H2AZ2, H3-3A, H3C4, H4C9, HDAC1, HDAC2, HDGF, HEBP2, HES1, HEY1, HLA-A, HLA-DQB1, HMGA1, HNRNPA1, HNRNPA2B1, HNRNPA3, HNRNPAB, HNRNPC, HNRNPF, HNRNPH1, HNRNPK, HOMER1, HPRT1, HSP90AA1, HSPA5, HSPA8, HSPB8, IGF1R, IGF2BP2, IGFBP4, IKZF3, IL1RAP, IL7, ILF3, INTS6L, IRF6, IRF8, IRX3, ITGA2, ITGA3, ITGB3, ITGB6, ITPR1, ITPR2, ITPR3, JARID2, JCHAIN, JMY, JPT1, KHDRBS1, KIAA1217, KIF11, KIF15, KIF21A, KIF22, KLC2, KLF5, KREMEN1, KRT15, KRT17, KRT18, KRT19, KRT5, KRT8, LAMA5, LAMB3, LAMC2, LAPTM5, LCP1, LDHA, LEO1, LGALS3, LGMN, LHFPL2, LIMA1, LIPA, LMNB2, LRRC1, LRRC17, LRRC8E, LTA, LTF, LTV1, LY75, LYZ, MAB21L2, MACROH2A1, MACROH2A2, MAD2L1, MAFB, MAGED2, MANSC1, MAPK6, MARCKS, MARCKSL1, MATR3, MBD2, MCM3, MDK, MEGF9, MET, METTL9, MEX3C, MFAP1, MLEC, MLLT11, MME, MPZL2, MRTFB, MTA2, MTRFR, MTSS1, MXRA5, MYB, MYC, MYDGF, MYH10, MYO1B, MYO6, NAALADL2, NARS1, NASP, NCAPG, NCK2, NCKAP1, NDRG3, NECTIN1, NEFM, NEK6, NFE2L3, NIBAN2, NME2, NONO, NOP58, NOTCH3, NPM1, NPNT, NQO1, NR2F2, NREP, NRG1, NTF4, NTHL1, NUP37, NUSAP1, OCIAD2, OLFML2A, OLFML3, OSBPL2, OSTC, P3H4, PABIR2, PABPC1, PABPC4, PAFAH1B1, PAM, PAPSS2, PARP1, PATJ, PCLAF, PCNA, PDGFA, PDIA3, PDIA5, PDIA6, PDLIM3, PDZK1, PELI1, PFN1, PFN2, PGRMC1, PHF20, PHLDA1, PIGR, PIGT, PIGU, PIP4K2C, PKIB, PKP2, PLEKHA5, PLEKHH1, PLK2, POLR2G, POLR2H, POR, POSTN, PPIL1, PPP2CA, PRC1, PRDM4, PRDX1, PRDX2, PRKACB, PRKCA, PRKX, PRLR, PRPF40A, PRPH, PRR15L, PRSS8, PSAT1, PSMA4, PSME1, PTHLH, PTMA, PTPRC, PYGL, RAB25, RAB27B, RAB34, RAC2, RACGAP1, RAD51, RAI14, RALBP1, RALGPS2, RANBP1, RANBP9, RBAK, RBBP4, RBBP7, RBM3, RBMXL1, RBP1, RCN2, RCOR1, RDH11, REPS2, REXO2, RGS2, RHBG, RNASEH2A, RNF130, RNPEP, RNPS1, RPL3, RPL41, RPS6KA1, RSPO1, RWDD4, S100A12, S100A2, S100A9, SALL2, SARAF, SATB1, SCYL2, SDC1, SEMA4D, SERP1, SERPINA1, SERPINA5, SERPINB5, SERPINE2, SF3B3, SFRP1, SGO1, SH3BP4, SHC1, SHROOM3, SHTN1, SINHCAF, SIRPA, SKAP2, SLC12A2, SLC1A1, SLC22A23, SLC22A5, SLC2A1, SLC31A1, SLC33A1, SLC35F2, SLC38A2, SLC39A6, SLC3A2, SLC44A1, SLC7A5, SLC7A8, SLF1, SMARCC1, SMC4, SMOC2, SMOX, SNCAIP, SNRPD3, SNRPG, SORT1, SOSTDC1, SOWAHA, SOX11, SOX9, SPATS2, SPINT1, SPINT2, SPOCK1, SPOCK2, SPP1, SPTLC2, SQLE, SRGAP1, SRSF1, SRSF2, SRSF3, SSBP3, ST14, STK17B, STMN1, STRA6, STRN3, SULF2, SYT1, TACSTD2, TAGLN, TBL1XR1, TBX3, TEAD1, TEAD2, TES, TFAP2A, TFAP2B, TFAP2C, TGIF1, THBS1, THBS2, TJP2, TLE1, TLR7, TM4SF1, TMA7, TMED2, TMEFF1, TMEM102, TMEM106C, TMEM132A, TMEM132C, TMEM165, TMEM97, TMPO, TNC, TNFRSF21, TOP2A, TOX3, TP53, TP53BP1, TP53BP2, TPD52L1, TPM1, TPM3, TPM4, TPX2, TRA2B, TRAF3, TRERF1, TREX1, TRIM13, TRIM2, TRMT6, TRPS1, TSC1, TSC22D1, TSPAN3, TSPAN6, TST, TTC28, TTC39A, TUBA1A, TUBA1B, TUFT1, TXNDC17, UBE2C, UBE2E3, UBE4B, UBLCP1, UBP1, UCHL1, VAV3, VCAN, VMA22, VRK1, VWA5A, WDR6, WLS, YES1, YWHAB, YWHAZ, ZDHHC18, ZFP1, ZKSCAN8, ZNF174, ZNF383, ZNF415, ZNF527, ZNF618, ZNF660, ZNF664, ZNF696, ZNF77
Column: 1471-2164-11-331-S2.XLS-736_DEG_1_5-fold_in_Parenchyma-Gene_Symbol

Genes (574): ABCB4, ABCC1, ABHD11, ABI3BP, ABLIM1, ACAA2, ACACA, ACAD8, ACADM, ACAT1, ACKR3, ACMSD, ACO2, ACSL1, ACSM1, ACSS1, ACSS2, ACVRL1, ACYP2, ADAMDEC1, ADAMTSL4, ADCK5, ADGRF5, ADGRL4, ADH1C, ADIPOQ, ADIPOR2, ADM, ADORA1, ADRA1A, ADRA2B, ADRB2, ADRB3, AGMAT, AIF1L, AIFM2, AK3, AKAP1, AKAP12, ALAD, ALDH16A1, ALDH3B2, ALDH6A1, ALDOA, ALPI, AMACR, ANG, ANGPTL1, ANK2, ANO10, ANO9, ANTXR2, ANXA11, ANXA5, APCDD1, APOA5, ARL6IP5, ARRB2, ARRDC2, ASAP3, ASGR2, ATP2C2, ATP5F1C, ATPAF1, B3GNT3, BBS4, BDH1, BNIP3, BPHL, BRMS1, BSG, BTNL9, C1QA, C1QB, C1QTNF1, C1QTNF3, C1QTNF5, C1R, C4BPA, C8B, CABP2, CAMK1G, CARTPT, CASK, CAT, CAV1, CAVIN3, CCDC3, CCL14, CCL24, CD151, CD163, CD200, CD244, CD34, CD36, CD38, CD93, CDC20, CDH13, CDH5, CDON, CEACAM1, CELSR1, CFAP300, CHCHD10, CHI3L2, CHRNA7, CIDEA, CILK1, CKMT1B, CMKLR2, CNST, CNTN1, COA8, COL14A1, COL1A2, COL21A1, COL4A1, COL4A2, COL6A3, COL9A2, COPS8, COQ5, COQ8A, COQ9, COX4I1, COX5A, COX6A1, COX6A2, CPE, CPT1C, CR2, CRYZ, CST7, CTNND2, CTSH, CUL4A, CXCL2, CYP1B1, CYRIA, CYYR1, DAB2, DACT1, DBI, DCX, DDHD2, DDIT4L, DDO, DENND5A, DGAT2, DGKH, DHTKD1, DKK2, DLC1, DLD, DLG2, DMPK, DOCK2, DOCK8, DOCK9, DPP4, DPT, DPYD, DUSP11, DUSP23, DYSF, ECHDC1, ECRG4, ECSCR, ECSIT, EDA, EFEMP1, EGR2, EHBP1, EHD2, EIF1, EIF4E, EIF4EBP1, ELL2, ELN, ELOVL6, EMX2, EN1, ENPEP, ENPP1, ENTREP3, EPAS1, EPB41, EPB41L2, EPHA2, EPHA3, EPHX1, ERH, ERLEC1, ERV3-1, ESAM, ESYT1, ETFA, ETFDH, EVC2, F13A1, F8, FABP4, FABP5, FAH, FAM107A, FAM131A, FAM13A, FAM78B, FASN, FBLN1, FBP1, FES, FGF2, FGF8, FGFRL1, FGL2, FHL1, FMO1, FMOD, FNDC1, FOS, FOSB, FOXL2, FUT3, FXYD4, FZD4, FZD8, GADD45G, GAL3ST1, GATA2, GATAD1, GCLM, GFPT2, GGH, GHITM, GHR, GIPC2, GJA4, GLCE, GLO1, GLYAT, GNAI1, GNAS, GNB4, GNG11, GNG2, GNL2, GOSR1, GPAM, GPAT3, GRAMD1A, GRP, GSN, GSTA2, GSTA4, GSTK1, GSTM3, GTF2F2, GUCA1B, HACD2, HADH, HADHA, HIF3A, HMOX1, HNF4A, HOXA6, HOXB3, HOXD9, HPD, HPGD, HSBP1, HSD17B10, IDH1, IFT74, IGFBP5, IGFBP6, IGFL1, IL13, IL17RB, IL1A, IL1B, IL6R, IQSEC1, IRS2, ISCU, ISOC1, ITGBL1, JAG1, KAT2B, KAT6B, KCNH1, KCNJ8, KCNK17, KERA, KIAA0408, KIAA0930, KIF5C, KLF11, KLF2, KLF4, KLF9, KRT1, KRT13, LAMA4, LANCL2, LCE5A, LDHB, LEP, LGALS9, LGALSL, LHCGR, LIPE, LONRF3, LPIN1, LPL, LTBP1, LTBP2, LYVE1, MAGOH, MAMDC2, MAN1C1, MAOA, MAP1B, MAP3K5, MAPK9, MBNL3, MCAM, MCCC1, MEOX2, MEST, MEX3B, MGP, MGST1, MGST3, MIF4GD, MIMS2, MINDY2, MITF, MLST8, MMP16, MMP20, MMP28, MPC1, MPP1, MPZ, MRAS, MRC1, MRPL15, MRS2, MTURN, MXRA7, MYO1F, MYT1, NCAM1, NDUFB3, NDUFB6, NDUFB8, NDUFS2, NECTIN4, NEDD8, NELFCD, NFIA, NIBAN1, NID1, NIT1, NMT1, NNAT, NPR1, NR1D1, NTRK2, NUDT16L1, OCEL1, ODF1, OGN, OPCML, ORMDL3, OTC, OVOL2, OXCT1, P2RX1, P4HA3, PCCA, PCK1, PCOLCE, PCYOX1L, PDE1A, PDGFRL, PDK4, PECAM1, PEG3, PEMT, PFKFB3, PGA3, PGM1, PGRMC2, PHB2, PHF6, PHYH, PHYHD1, PICALM, PIDD1, PLA2G12B, PLAAT3, PLEKHA4, PLG, PLIN2, PLN, PLOD3, PLPP3, PNPLA2, POLR1D, POLR2L, PON2, PPARG, PPFIA3, PPM1M, PPP1R1B, PPP1R3C, PPP2R5A, PRKAR2B, PRM1, PRR30, PRXL2A, PTGIS, PTGS2, PTPRM, PTX3, RAB30, RANBP10, RARRES2, RASA3, RASD1, RBFOX1, RBM38, RBP4, RET, RGCC, RGS5, RGS9, RHOBTB3, RHOC, RNASE4, RRAS, RSAD2, RSPO3, RTCA, RTN1, RXRB, RXRG, RYR1, S100A10, S100A4, S100A7, S100G, SBDS, SCARA5, SCD, SDC2, SDHB, SDHD, SEC16B, SELENOH, SEMA3C, SEMA4B, SERPING1, SERPINI1, SFRP2, SGK2, SHANK1, SHOX2, SIK2, SLC13A4, SLC16A1, SLC16A2, SLC1A3, SLC25A16, SLC25A19, SLC25A20, SLC25A33, SLC25A4, SLC26A6, SLC27A2, SLC35C1, SLC39A7, SLC40A1, SLC4A4, SLC52A1, SLC5A3, SLC6A2, SLPI, SMG7, SMOC1, SNRK, SOCS2, SOX5, SOX6, SPARC, SPARCL1, SPP2, SPTBN1, SRPX, ST8SIA3, STARD13, STOM, STRIP1, SUCLG1, SULF1, SULT1A4, SWI5, SYN2, SYS1, TALDO1, TBC1D5, TBX18, TCIM, TEK, TENM4, TFPI, TFPI2, TGFBI, TGM3, THAP8, THEM4, THRSP, THSD4, TIAM2, TIMP2, TIMP3, TKT, TMBIM1, TMEM100, TMEM135, TNFAIP6, TNNI1, TNS1, TOR1AIP2, TP53INP1, TPPP, TRAK1, TRDMT1, TRHR, TRIM25, TRIP10, TRPC4, TTC1, TTPA, TXNIP, UBXN6, ULK2, UNC13B, UPP1, UPP2, UQCR10, UQCRB, UQCRC2, USP53, VIT, VNN1, VWF, WIPI1, WNT5A, WWC2, XDH, YBEY, YBX3, YPEL3, ZBTB17, ZDHHC13, ZDHHC14, ZFPM2, ZFYVE21, ZNF358
Column: 1471-2164-11-331-S2.XLS-742_DEG_1_5-fold_in_Fat_Pad-Gene_Symbol

Genes (50): CA8, CD24, CD9, CDH1, CLDN1, CLDN7, COL9A1, COXFA4L3, CSN3, CXCL10, CXCL14, CYB561, CYP11A1, DDR1, DNAJC12, DSP, EHF, EPCAM, ESRP1, FMO5, FOXA1, GALNT6, GATA3, ITGB6, KLF5, KRT15, KRT19, KRT5, KRT8, LRRC8E, LTF, LY75, MARCKSL1, NEFM, PLK2, POSTN, PRLR, RGS2, S100A2, SLC12A2, SPINT1, SPINT2, SPP1, STRA6, TFAP2A, TFAP2B, TNC, TRPS1, TTC39A, VCAN
Column: 1471-2164-11-331-S2.XLS-59_DEG_3-fold_in_Parenchyma-Gene_Symbol

Genes (60): ACKR3, ACSM1, ACSS2, ADCK5, ADH1C, ADIPOQ, ADM, AKAP12, C1QTNF3, C1QTNF5, CARTPT, CAV1, CCDC3, CD200, CD36, CDH13, CELSR1, CIDEA, CKMT1B, COL14A1, COPS8, DGAT2, ECRG4, ELN, EMX2, EPHA2, FABP4, FABP5, FGF2, FGL2, FOS, FZD4, GLYAT, GSTA4, HIF3A, LIPE, LPIN1, LPL, MCAM, MGP, MGST3, PCK1, PDK4, PNPLA2, PPP1R1B, PRM1, PRR30, RBP4, RXRG, S100G, SBDS, SCD, SLC39A7, SLC52A1, SPARCL1, SYN2, THRSP, TIAM2, TMBIM1, VNN1
Column: 1471-2164-11-331-S2.XLS-75_DEG_3-fold_in_Fat_Pad-Gene_Symbol

Genes (25): A2M, ACTB, ADIPOQ, ADM, CDH1, CSN3, CTNNB1, DGAT2, ESR1, FABP4, FGF2, FOS, IL1B, LEP, LPL, LTF, MYC, PPARG, PRLR, RXRG, S100G, SPP1, THRSP, TNC, TP53
Column: 1471-2164-11-331-S1.DOC-0-Gene_Symbol
Caption: Over **1**  Additional file 1Methods and Figure S1. The file contains additional materials and methods as well as additional results. Extraction and purification of RNA, cDNA synthesis, microarrays, qPCR, Primer design, and GO data analysis accompanied by 4 tables: Table S1 titled 'Accession number, sequence, and amplicon size of genes used for qPCR', Table S2 titled 'Sequencing results of PCR products of genes designed for this study', Table S3 'Genes chosen on fold differences or highly enriched function by DEG between tissues to verify microarray data', and Table S4 titled 'Genes chosen on fold differences or highly enriched function by DEG between tissues to verify microarray data'  Click here for file

Genes (17): A2M, ADM, CDH1, CSN3, CTNNB1, DGAT2, ESR1, FGF2, FOS, IL1B, LEP, PPARG, PRLR, RXRG, S100G, THRSP, TNC
Column: 1471-2164-11-331-S1.DOC-1-Gene

Genes (12): A2M, ACTB, CDH1, CSN3, CTNNB1, ESR1, LTF, MYC, PRLR, SPP1, TNC, TP53
Column: 1471-2164-11-331-S1.DOC-2-Chosen_on_fold_change

Genes (13): ADIPOQ, ADM, DGAT2, FABP4, FGF2, FOS, IL1B, LEP, LPL, PPARG, RXRG, S100G, THRSP
Column: 1471-2164-11-331-S1.DOC-3-Chosen_on_fold_change

Genes (77): ABT1, ANKRD22, ANKRD26, ARID5B, ASB2, ATF6B, BCLAF1, BHLHE40, CALR, CLIP2, CTBP2, CTNNB1, EHF, ENO1, ESR1, ETV5, ETV6, FOXA1, FOXP4, FUS, GATA3, GLI3, HDAC1, HDAC2, HES1, HEY1, HMGA1, HMGN1, IKZF3, ILF3, IRF6, IRF8, IRX3, JARID2, KHDRBS1, KLF5, MBD2, MRTFB, MTA2, MYB, MYC, NFE2L3, NOTCH3, NPM1, NR2F2, PRDM4, PTMA, RAI14, RBAK, RBBP7, RCOR1, SALL2, SATB1, SLF1, SMARCC1, SNCAIP, SOX11, SOX9, SRSF2, SSBP3, TBL1XR1, TBX3, TEAD1, TEAD2, TFAP2A, TFAP2B, TFAP2C, TGIF1, TLE1, TP53, TP53BP1, TRERF1, TRPS1, TSC22D1, UBP1, ZKSCAN8, ZNF174
Column: 1471-2164-11-331-S3.XLS-Transcr_Factor_Parenchyma-Gene
Caption: DEG with ≥1.5-fold between PAR and MFP are reported in detail in Additional file **3**  Additional file 3Functions and canonical pathways within DEG. Functions, canonical pathways, effect on function, and transcription factors within DEG (n = ca. 9,000) in both PAR and MFP using IPA (Ingenuity Systems, Inc.). IPA analysis DEG 1.5-fold, without separation between the two tissues and report images of overall functions and pathways affected by DEG with relative -logP-value and list of genes for each significant affected function/pathway: effect on function DEG 1.5-fold, without separation between the two tissues; pathways in all DEG 1.5-fold, reports images of significant affected pathways IPA analysis in DEG PAR, genes highly expressed in PAR vs. MFP and report images of overall functions and pathways affected by DEG with relative -logP-value and list of genes for each significant affected function/pathway; effect on function PAR, genes highly expressed in PAR vs. MFP; pathways in DEG PAR, reports images of significantly affected pathways; IPA analysis in DEG MFP, genes highly expressed in MFP vs. PAR and images of overall functions and pathways affected by DEG with relative -logP-value and list of genes for each significant affected function/pathway; effect on function MFP, genes highly expressed in MFP vs. PAR; pathways in DEG MFP, reports images of significant affected pathways; transcription factor PAR genes highly expressed in PAR vs. MFP; transcription factor MFP, genes highly expressed in MFP vs. PAR  Click here for file

Genes (43): ECSIT, EGR2, ELL2, EMX2, EN1, EPAS1, FOS, FOSB, FOXL2, GATA2, GTF2F2, HIF3A, HNF4A, HOXA6, HOXB3, HOXD9, HSBP1, KAT2B, KAT6B, KLF11, KLF2, KLF4, KLF9, MEOX2, MITF, MYT1, NFIA, NR1D1, OVOL2, PGRMC2, PHB2, PPARG, RXRB, RXRG, SHOX2, SOX5, SOX6, TBX18, TRIM25, YBX3, ZBTB17, ZDHHC13, ZFPM2
Column: 1471-2164-11-331-S3.XLS-Transcr_Factor_Fat_pad-Gene

Paper: PMC2890563
